Paper: PMC10000440
Source: Rummagene, which extracts columns of genes from supplementary tables. Genes are given as human symbols even where the study used another organism, and not in the table's order.

Column: cells-12-00782.nxml--Gene
Genes (6): ATM KMT2C KMT2D NFE2L2 TP53 WWP1
